Paper: PMC8778372
Gene lists read by software from the paper's tables and supplementary files (Rummagene). Names were converted to human gene symbols, whatever the organism studied; row order is not kept.

Column: ijms-23-00879.nxml--Unnamed_0
Caption: The results (**Table 4**)  In silico analysis of CA9 and aneurysm-associated genesGeneACTA2CDH5COL1A1COL3A1CTSBCTSDCTSKCTSL1CTSL2CTSSFOXO4MMP8MMP9MYOCDSPP1SRFTIMP1TIMP2TIMP3VEGFAVIMXBP1
Genes (22): CTSK CTSB VIM CTSD MMP9 ACTA2 FOXO4 COL1A1 CTSV CDH5 CTSS TIMP1 VEGFA SPP1 XBP1 COL3A1 TIMP3 SRF TIMP2 MMP8 MYOCD CTSL
